Paper: PMC8866227
Gene lists read by software from the paper's tables and supplementary files (Rummagene). Names were converted to human gene symbols, whatever the organism studied; row order is not kept.

Column: ccr-21-2105_table_s1_-_s6_supps1-s6.xlsx-Table_S5-Table_S5_Differentially_expressed_genes_adj_P_0_05_and_LogFC_or_1_5_between_control_versus_losartan-treated_human_PBMCs; ccr-21-2105_table_s1_-_s6_supps1-s6.xlsx-Table_S5-Unnamed_1
Caption: Click here for additional data file
Genes (52): AK4, ASRGL1, C1QTNF1, CARD9, CCM2L, CCR2, CD163, CD163L1, CD1D, CD300LB, CD302, CD36, CEMIP, CHST13, CLEC10A, CPED1, CSF3, CXCL8, DLL1, DNER, ELOVL7, FN1, FPR2, GJB2, GPR31, GPR34, GPR82, HS3ST2, ITGB8, KREMEN1, LRP3, MMP14, MN1, MS4A6A, MT1F, MT1HL1, NEFH, NFXL1, NIPAL1, NRG1, OPRD1, PLAUR, PTGS2, RHOBTB1, SH3PXD2B, SLC1A2, SLC7A8, SMPDL3A, STAB1, STEAP4, TGM2, TNIP3
